Paper: PMC12636021
Gene lists read by software from the paper's tables and supplementary files (Rummagene). Names were converted to human gene symbols, whatever the organism studied; row order is not kept.

Column: ja5c14654_si_001.pdf-57-Unnamed_0
Genes (17): RPS19 RPS20 RPS28 HTR1E RPS21 RPS16 RPS23 RPS17 RPS25 RPS24 FAU RPS13 RPS29 RPS18 RPS15 RPS26 RPS27
